Source: Rummagene, which extracts columns of genes from supplementary tables. Genes are given as human symbols even where the study used another organism, and not in the table's order.

Genes (252): A1CF ACMSD ADAD1 ADCYAP1 ADIPOQ AGT AGXT AGXT2 AHSG AKR1D1 ALB AMBP ANKRD1 AP1S2 AP3B2 AQP4 ARPP21 ATP5IF1 ATP6V0A4 ATP6V0D2 BCAN BOLL BRDT C8A C8B CABP1 CACNG2 CACNG3 CACNG4 CADM2 CALB1 CALB2 CAMK2A CBLN1 CCDC27 CCDC63 CCK CCNA1 CDH18 CFAP107 CHD5 CHGA CHGB CIMAP3 CIMIP1 CIMIP2A CIMIP4 CKMT2 CLDN19 CLTRN CLVS2 CLXN CNR1 CNTN2 CRHR1 CSRP3 DAO DDX4 DEUP1 DIRAS2 DNAJC5B DNER DPP6 DPYS DRC7 DYDC1 DYNC1I1 EDIL3 ELAVL2 ELAVL4 ENPP7 ERMN F2 F9 FAIM2 FAM131B FAM81B FBXL16 FETUB FGA FGB FGG FOXG1 FUT9 GABRA1 GABRA2 GABRA5 GABRA6 GABRB2 GAD2 GPM6A GPR37L1 GRIA1 GRIA2 GRIA4 GRIN1 GRM1 GRM3 GTSF1 HABP2 HAO1 HAO2 HEPACAM HGD HGFAC HNF4A HORMAD1 HORMAD2 HRG IDO2 INHA IYD JPH3 KCNA1 KCNC1 KCNIP2 KCNJ1 KCNK9 KCNQ2 KIAA1549L KIF12 KIF1A KIF2B KIF5C KLHL10 LAMP5 LEAP2 LECT2 LMOD2 LRRC10 LRRC52 MAEL MARCHF11 MAT1A MLC1 MORN3 MTCL3 MYBPC3 MYL3 MYL4 MYOZ2 MYT1L NEFM NELL2 NGB NMNAT2 NOL4 NPHS2 NPTX1 NPY NR1H4 NRN1 NRSN1 NSG2 OLFM3 OPCML OTC PAH PAK5 PAX2 PAX6 PCK1 PCSK2 PENK PHYHIPL PIWIL1 PLN PLP1 PPP1R17 PRMT8 PSD2 RAB3C RBFOX1 RBP4 RGS7 RHCG RIBC2 RIT2 RNF182 RPH3A RSPH1 RTN1 RYR2 SCG2 SCP2D1 SEPTIN12 SERPINA10 SERPINC1 SH3GL2 SH3GL3 SLC12A5 SLC17A6 SLC1A3 SLC22A7 SLC24A2 SLC2A2 SLC32A1 SLC34A1 SLC4A10 SLC6A11 SLC6A17 SLC6A18 SLC6A19 SLC6A7 SLC7A14 SMPX SMYD1 SNAP25 SPACA1 SPATA4 SPHKAP SPMIP3 SPMIP4 SPMIP6 SPOCK3 SPP2 SRRM4 SSMEM1 SST STMN3 STMN4 SULT4A1 SV2B SYNPR SYT1 SYT4 TAC1 TAGLN3 TAT TBX5 TCF21 TDO2 TECRL TEKT3 TEX47 TINAG TM4SF4 TMEM59L TMEM82 TNNT2 TNR TTC29 UBE2R2 UNC80 UPB1 VSNL1 VSTM2A WBP2NL ZC3H11D ZIC4 ZNRF4 ZPBP
Column: 13059_2016_1008_MOESM3_ESM.xlsx-Table_S4_-_Projection_Score_gen-ENSG00000018236

Paper: PMC4937605
